Paper: PMC3980678
Gene lists read by software from the paper's tables and supplementary files (Rummagene). Names were converted to human gene symbols, whatever the organism studied; row order is not kept.

Column: v1.xml-Table_1-Synonyms
Genes (18): CLP1, CPSF1, CPSF2, CPSF3, CPSF4, CPSF6, CPSF7, CSTF1, CSTF2, CSTF2T, CSTF3, FIP1L1, NUDT21, PAPOLA, PAPOLG, PPP1CC, TUT1, WDR33
